Paper: PMC11100897
Source: Rummagene, which extracts columns of genes from supplementary tables. Genes are given as human symbols even where the study used another organism, and not in the table's order.

Column: nihpp-rs4355589v1.nxml-Table_1-Gene
Genes (14): ARHGAP11A, COCH, COL13A1, EPB41, GABRA6, GRM4, IL16, MDGA1, PKIB, PPP1R17, TDRD1, USP3, ZIC4, ZNF521
